Paper: PMC12757440
Gene lists read by software from the paper's tables and supplementary files (Rummagene). Names were converted to human gene symbols, whatever the organism studied; row order is not kept.

Column: v1.xml-Table_1-Mapped_gene
Genes (5): ZSWIM2, AMPD3, ZNF804A, ALKBH4, CALN1
